Paper: PMC12864557
Source: Rummagene, which extracts columns of genes from supplementary tables. Genes are given as human symbols even where the study used another organism, and not in the table's order.

Column: 12672_2025_4317_MOESM2_ESM.csv--x
Genes (25): AKR1B10, APOC3, DACT2, GRIK2, HMGCS2, HP, INSM2, KIF1A, KRT17, KRT6B, KRT85, LGALS7B, MDGA2, MKRN3, NPY, OCA2, RAG2, RET, RPH3A, SERPIND1, SHH, SIK1, SLC5A7, TAGLN3, TRPV6
